Paper: PMC7084702
Source: Rummagene, which extracts columns of genes from supplementary tables. Genes are given as human symbols even where the study used another organism, and not in the table's order.

Column: ijms-21-01860.nxml--Associated_Human_Genes
Caption: to patients without behavioral anomalies (at the moment regarding only one apparently healthy subject (**Table 1**)  Induced pluripotent stem cell (iPSC) lines generated from CNV-carrier patients published in the last 10 yearsMNKRN3, MAGEL2, Necdin, SNURF-SNRPN gene complex, SnoRNA gene clusterMYT1LAPPPLP1TBK1CYFIP1, NIPA1, NIPA2, TUBGCP5UBE3A, GABRB3, GABRG3, GABRA5, CYFIP1, NIPA1, NIPA2DMDCNTNAP2COMT, PRODH, TBX1, ZDHHC8, DGCR8EZH2HPS1CR1SNOD109A, SNORD116, IPWMECP2BRCA1CALRSNCALDLRregion containing 29 genesCHRNA7PMP22CLN3CAV3SLC2A3RB1ASTN2SHANK3UBEA3CHRFAM7ACTNND2SMN1CCR5AUTS2CNTN6PCDH15RELNGRM7ATMPRKNFOXA2
Genes (34): APP, ASTN2, ATM, AUTS2, BRCA1, CALR, CAV3, CCR5, CHRFAM7A, CHRNA7, CLN3, CNTN6, CNTNAP2, CR1, CTNND2, DMD, EZH2, FOXA2, GRM7, HPS1, LDLR, MECP2, MYT1L, PCDH15, PLP1, PMP22, PRKN, RB1, RELN, SHANK3, SLC2A3, SMN1, SNCA, TBK1
